Paper: PMC9187900
Gene lists read by software from the paper's tables and supplementary files (Rummagene). Names were converted to human gene symbols, whatever the organism studied; row order is not kept.

Column: 12014_2022_9358_MOESM5_ESM.xlsx-protein_result-Gene_name; 12014_2022_9358_MOESM5_ESM.xlsx-peptide_result-Gene_name
Caption: in PRM analysis were consistent with the data from Label-free analysis (see Additional file **5**)  Additional file 5: Basic information of differentially expressed proteins verified by PRM
Genes (7): CFH, COL1A2, HSPA8, ITGB3, ITIH2, TFRC, YWHAZ

Column: 12014_2022_9358_MOESM1_ESM.xlsx-Annotation_Combine-Gene_name
Caption: Database search was performed using Proteome Discover software (v2.4.**1**)  Additional file 1: List of DEPs in exosomes between CKD patients
Genes (29): ACTG2, ANG, C1RL, CFD, CFH, COL1A2, CRTAC1, FERMT3, FLNA, GP1BA, HBG1, HSPA8, ITGA2B, ITGB3, ITIH1, ITIH2, LUM, MAMDC2, MYL12B, PF4, PZP, SERPIND1, SLC2A1, SLC4A1, SRGN, STEAP3, STOM, TFRC, YWHAZ
